Paper: PMC4102526
Source: Rummagene, which extracts columns of genes from supplementary tables. Genes are given as human symbols even where the study used another organism, and not in the table's order.

Column: pone.0102368.s005.xlsx-Sheet1-Unnamed_1
Caption: purchased from ABI (Invitrogen) as 20x Master mixes and designed for maximum gene coverage (**Table S1**)  qRT-PCR primer used and accession number. All primers and probes where ordered from Invitrogen with the ordering number listed below.(XLSX)  Click here for additional data file
Genes (21): CXCL10, GAPDH, IFNB1, IL6, CCL5, IL18, IFNL1, IL4, IL15, IL10, IL13, IL12A, IL1A, ISG15, CXCL8, IFNG, IL1B, IL12B, IL17A, IL5, TNF
